Source: Rummagene, which extracts columns of genes from supplementary tables. Genes are given as human symbols even where the study used another organism, and not in the table's order.

Genes (262): SLC17A6, CDKN2D, NSG1, ZFP36L2, GMNN, KIF20B, TOP2A, POU3F4, CCNB1, RND3, PCLAF, DTYMK, CENPU, HMMR, FAM181A, TROAP, MZT1, CDC20, MAF, PLAGL1, DLX6, RSPO1, CALU, CDCA3, APCDD1, CXXC4, CCN1, RAD51AP1, OTX2, CITED2, ECEL1, SST, KIF2C, PCNA, CDKN3, KIF11, SLC2A1, BEX2, HES6, NUF2, KIF22, GRIA2, MAD2L1, SFRP2, CDCA8, CENPE, AURKB, DCX, CCND1, WNT7B, FOXD1, KNL1, GAD1, PSRC1, ISL1, CDK1, NES, CKAP2L, TTC9B, PCSK1N, FAM89A, PLS3, PRKACB, TTR, TTYH1, DLGAP5, DBF4, CENPH, H2AX, PDLIM3, AURKA, FAM107A, SMC4, SULF2, TPX2, PBK, FAM181B, PAX6, PTN, POU3F2, GPM6A, KCNMB2, UBE2C, TCF25, SP9, CLU, LHX1, CCN2, KIF4A, CKS2, BUB1, UNCX, ZNF503, RSPO2, SLC16A3, SYP, ZFP36L1, NDC80, FGFBP3, TBR1, SIX3, RACGAP1, TFDP2, CD24, FABP7, GLI3, PTTG1, FGFR3, NFIA, ID3, GAD2, SLIT2, TPBG, MAPT, LITAF, H1-2, TRH, SGO2, ATAD2, RBFOX2, KNSTRN, MAB21L1, CENPF, SMC2, IGFBP5, ARL4A, ASPM, IFITM3, VCAM1, TLCD3B, KIFC1, RGS2, GTSE1, ZFHX3, SPARC, STMN4, EEF1A2, KIF23, DCBLD2, GSX2, NSG2, MASP1, ELAVL4, NRXN1, HES1, RRM2, CAMK2N1, MKI67, UBE2T, DLX1, PABPN1, LHX5, ARX, KLHDC8B, BIRC5, NEFL, LHX9, CCNB2, TACC3, GABRA2, MEIS2, WLS, POU2F2, PKIA, H1-5, NEK2, DLX2, SAMD3, INA, COL4A6, FOXG1, IGFBPL1, HES5, GOLGA8A, ASCL1, NUSAP1, VGF, GDAP1L1, XPR1, GJA1, LYPD1, ESRRG, PLTP, CKAP2, KIF15, TTK, BUB3, MIS18BP1, DDIT4, PIMREG, CRMP1, SCG3, GULP1, PTCH1, CENPA, RBP1, PGM2L1, TAGLN3, CENPW, TGIF1, PTPRZ1, GAP43, MXD3, TMPO, NCAPG, CD99, ID2, FBXO5, SCG2, PHGDH, ENC1, NRN1, CLSPN, TYMS, NRP2, PLK1, STMN2, ANP32E, CRABP2, NTRK2, CKS1B, TUBA1C, ELAVL2, PRC1, SOX2, BUB1B, H3C4, H3C2, RSPO3, SPC25, QKI, SAT1, RTN1, SGO1, HJURP, SFRP1, NEFM, HMGB2, OLFM1, SLC32A1, TMEM158, CCNA2, GNG3, NANOS1, LMNB1, MCM7, ORC6, SLC6A8, HMGB3, RTKN2, RAB3A, DNER, SNTG1, CENPK, KPNA2, NHLH1, CNTNAP2, ANK3, DLX5, ZWINT, ZNF207, ECT2
Column: mmc6.xlsx-1_month-Unnamed_6
Caption: in ∼30% of RG by 3 months and persisted for at least 5 months (**Table S2**)  Table S2. Enriched transcripts for each cluster in the 1-, 3-, and 5-month scRNA-seq datasets. Gene transcripts with > 2-fold change and >20% difference in detection rate in a cluster compared to all other clusters are listed for each cluster along with adjusted p values

Genes (278): PSRC1, WLS, CST3, NECAB1, AFDN, SERPINF1, NEFL, SOX5, CLU, HES5, ANXA4, SOX2, HELLS, CCN2, MT3, NPC2, TACC3, GAS2L3, TMSB15A, CRABP2, NDC80, ID2, CENPM, EGR1, PHACTR2, ZWINT, TAC3, CKS1B, HJURP, SHTN1, CKAP2L, GRIA2, CXCL14, IGFBP5, ORC6, H1-4, GRIN2B, APOE, BUB1B, PTN, TYMS, MDK, TIMP1, PCP4, SCG2, SFRP1, ASPM, LMNB1, ANXA5, RBP1, CCND1, MGST1, PLS3, CENPE, LHX2, PBK, PIMREG, ID1, PCNA, SNCA, IGFBPL1, ECT2, ZFP36L1, TUT4, TPBG, NCAPG, GNG5, KLHDC8B, CENPF, KIF2C, NEGR1, CNN3, GPR22, TCF25, NBEA, MKI67, SMC4, CDKN1A, KNL1, IGF1, RTN1, AQP1, ANP32E, TUBB6, CDCA8, BIRC5, H1-2, BUB3, RCN1, NR4A2, BCL11B, SRGAP3, H1-3, FGFR2, RRM2, HMGB2, TBR1, CDK1, TTYH1, CCNB2, DCLK1, UBE2T, BHLHE22, IGF2BP2, CDH7, ARHGAP11A, CCNB1, FGFBP3, DACH1, CDKN3, GLI3, MAD2L1, KIF22, IFI44L, CCNA2, KIF23, SPAG9, UBE2C, TRIM59, AURKA, HTR2C, NTS, H2AX, KIF4A, P4HA1, FZD8, QKI, MIS18BP1, CYSTM1, DLGAP5, HSPB1, RBM47, IQGAP2, DUT, SLC7A8, H2AC20, LAMB1, KNSTRN, DCN, SERINC5, H4C5, CRYAB, FEZF2, MEST, SGO2, KIFC1, PRC1, NUSAP1, CCDC88A, KIF11, GRIA1, SPC25, TMPO, DBI, RACGAP1, KPNA2, KIF20B, AURKB, SLC2A1, SLC1A3, KIF15, CKAP2, TOP2A, PRRC2C, TTK, PTGDS, KRT18, MAF, DCXR, FBXO5, ID3, CD99, SGO1, SAT1, CENPU, CYRIA, ZNF207, NCAPD2, SMC2, NHLH1, GMNN, SOX9, MSX1, ZFHX4, TPX2, CTNND2, NCAPH, MT2A, LMO3, CLDN5, SPARCL1, CNTNAP2, SPATS2L, BUB1, H3C4, CENPA, PMCH, OLFM3, KIF14, COL11A1, CDC20, USP1, IFITM3, IGFBP7, CA2, PCLO, CHCHD10, H2BC9, FAM89A, H1-5, HES6, PLK1, SULF1, GABRB3, B2M, CIMAP3, MZT1, GUCY1A1, TROAP, TTR, PHGDH, NPR3, SPARC, PDE1A, DHFR, THSD7A, SLC13A4, TRPM3, FABP7, PLPP3, CENPH, RUNX1T1, OTX2, NEK2, ZFP36L2, GTSE1, PON2, RSPO2, HMGB3, H3C8, ID4, MXD3, RTKN2, SPTAN1, H3C2, STMN2, CDKN1C, ZFYVE16, PAX6, IFI27L2, ATP1A2, CENPW, PLTP, CENPK, NELL2, EZH2, CREB5, CKS2, PCLAF, MYL12A, NSG2, NUF2, CELF4, DTYMK, ECI1, CDO1, H2AZ2, ATAD2, RAD51AP1, PTTG1, PGM2L1, AKAP9, RPS27L, SYNE2, DBF4, CDCA3, HES1, H2AC11
Column: mmc6.xlsx-3_month-Unnamed_6

Genes (441): NUF2, SLC13A4, ANXA1, BCL11B, KIF22, PCNA, HOPX, HDDC2, BIRC5, ENC1, MEF2C, CDC20, ARX, BHLHE22, LAMB1, TTR, TMEFF2, CDKN1A, PCLAF, KNL1, CCNB2, PMP2, CEBPD, SMC4, DPY19L1, NEFM, NELL2, SERPINF1, GAS1, ZFP36L2, HSPB1, ZFHX4, NFE2L2, RORB, CLDN5, HJURP, PCP4L1, FBXO5, CALY, CA2, HES6, MORN2, VIM, TOX3, HELLS, EGFR, IGF1, PCP4, KIFC1, CDCA3, TP73, CHCHD10, UBE2C, H2AZ2, LAYN, PIMREG, CTNND2, TYMS, SPECC1, SYNE2, CSRNP3, MASP1, LIMA1, CADM2, IFI27L2, GNG5, ETV1, NPC2, NES, ADGRV1, PHGDH, CALML4, MGST1, HES5, SERPINE2, ADGRG1, NFIA, PBK, CXCR4, PTGDS, SLITRK5, PLTP, UBE2T, GCSH, DUT, CAMK2D, TFPI, CDH7, TMPO, TTK, GRIA2, SULF1, FAM181B, TPD52L1, FGF12, CRYM, GPX3, MEST, CIMAP3, ORC6, ZNF503, CENPW, GLI3, DLX5, SGO1, HTR2C, CA14, GJA1, ZFYVE16, POU2F1, MYO10, NFIC, SPC25, CD9, PLS3, NHLH1, NAP1L3, ESCO2, H2AC20, SRI, FAM111B, MT3, SOX6, SOBP, TPX2, RSPO3, AQP1, BUB1, CHN1, OLIG1, PCDH8, GMNN, ARHGAP11A, KIF4A, CCNA2, PON2, TIMP1, CXCL14, PLK1, DLX1, DCN, TENM3, H1-3, SP9, RPS27L, TUBB6, RRM1, ATP1B2, NME4, CLSPN, DBI, ID1, SCRG1, SNAP25, MSX1, NPY, NUPR1, LMO7, SPARCL1, H1-4, CTTNBP2, H2AX, SGO2, GPM6B, NR2F2, LHX1, DHFR, GTSE1, ECI1, DLGAP5, H3C2, CKAP2, TLE4, SATB2, PBX3, UBE2S, QKI, HES1, CKS1B, SFRP1, KIF2C, NDC80, EMP3, CNN3, CSPG5, TACC3, PGM2L1, MIS18BP1, GINS2, KLHDC8B, IQGAP2, CHD7, H1-2, SPARC, LMNB1, CD63, DTYMK, ZWINT, SOX9, CADM1, HEPN1, NCAPG, NALF1, COL11A1, EGR1, PMCH, NEFL, RRM2, CENPF, NEK2, KPNA2, LRIG1, EZR, CAST, CDK6, PHACTR2, TRMT112, TRPM3, DACH1, THSD7A, MCUB, KIF23, BARD1, CHST1, FOS, SRSF2, SLC2A1, DDIT4, NDRG2, CDKN3, SNTG1, WASF1, MAB21L1, KIF11, TOP2A, ANP32B, ST18, MGAT4C, MT2A, INSM1, CENPK, SAT1, CDK2AP1, CDO1, USP1, RTKN2, GPNMB, MCM7, HOATZ, GADD45A, SLC1A3, NUSAP1, CETN2, SLC7A8, FOLR1, TTC9B, CRABP2, NEGR1, LRRC4C, DEK, AQP4, CALB2, NDNF, GABRB3, CCNB1, MAD2L1, RBM47, GPR22, DDIT3, ID2, ANXA4, SOX5, HMGB3, HMGB2, ATP1A2, EOMES, MLF1, CST3, EFNA5, CLU, DBF4, GABRG1, SMC2, FOXP1, IGFBP5, SLC3A2, SP8, CCND1, CRYAB, ASPM, CDKN1C, AURKA, P4HA1, CKS2, CFAP126, RAD51AP1, GFAP, NUDT1, PTTG1, KIF15, ADD3, TIMP3, ELAVL2, B2M, KCNQ3, KIF20B, NTS, DCXR, RELN, GLCCI1, DLX2, ECT2, FEZF2, METRN, EBF3, ITM2C, LRRN3, MDK, CENPU, CENPN, PLXNA2, SELENOM, PDE1A, APOE, VSNL1, CDCA8, MCM4, AP1S2, TMEM98, BUB1B, FAT1, CFAP276, CDKN2C, TTYH1, EZH2, TMEM123, MKI67, MYL12A, SLC16A1, ID3, FAM107A, LPL, PRKAR2B, PTPRK, DNM3, H3C4, ASCL1, POU3F2, CTNNAL1, BDH2, KRT18, LMO3, POLR2L, SPATS2L, KHDRBS3, GAD2, EMX2, CYSTM1, BCAN, H1-5, SMOC1, CDK1, IER3, ANXA5, CEBPB, PRC1, CENPM, PIK3R1, ZFP36L1, H2AC11, S100B, CENPH, TMSB15A, FAM89A, CSTB, RDX, NHLH2, EDNRB, NRXN3, OTX2, NASP, MYBL2, GABRA2, NRN1, CRABP1, NR4A2, IGFBP7, ZEB1, DOK5, HTRA1, AURKB, CALD1, ID4, ATAD2, TNC, CELF4, CNTNAP2, ANP32E, SLC5A3, SCGN, NSG2, ATF3, IFITM3, PLPP3, AKR1C3, RSPO2, LGALS3, SSBP2, NRP2, PRAG1, CKAP2L, RND3, MXD3, SOX2, FRMD4B, WLS, HS6ST3, RCN1, HLA-A, PGF, MSI2, TCIM, CENPE, CENPA, LGALS1, PTPRT, MRPS6, TUBB4B, PSAT1, PAX6, RBP1, DMKN, RGS16, AKAP12, COMMD2, LHX5, TMEM14C, PSD3, CD99, PEA15, ROBO2
Column: mmc6.xlsx-5_month-Unnamed_6

Paper: PMC10724074
